Gene lists read by software from the paper's tables and supplementary files (Rummagene). Names were converted to human gene symbols, whatever the organism studied; row order is not kept.

Genes (12): ATP7B DMD GAA GALT GJB2 HBA1 HBA2 HBB PAH PKHD1 PTS SLC26A4
Column: 41431_2018_253_MOESM10_ESM.xlsx-Sheet1-Supplementary_Table_9_The_deleterious_or_likely_deleterious_variants_identified_in_the_carrier_screening
Caption: 6, 31. Of the 376 identified deleterious or likely deleterious variants in our study, 82.**9**  Supplementary Table 9

Genes (8): ATP7B DMD GAA GALT GJB2 PAH PKHD1 SLC26A4
Column: 41431_2018_253_MOESM7_ESM.xlsx-Sheet1-Supplementary_Table_6_Known_mutations_used_for_validating_the_testing_panel
Caption: analyzed 2238 samples with 4322 known variants to validate the ECS panel (Supplementary Table **6**)  Supplementary Table 6

Genes (10): ATP7B DMD GAA GALT GJB2 HBB PAH PKHD1 PTS SLC26A4
Column: 41431_2018_253_MOESM2_ESM.xlsx-Sheet1-Unnamed_1
Caption: considerations regarding prenatal diagnosis and a validated clinical association between mutation(s) and disease severity [**1**]  Supplementary Table 1

Paper: PMC6336873
